Paper: PMC11293326
Source: Rummagene, which extracts columns of genes from supplementary tables. Genes are given as human symbols even where the study used another organism, and not in the table's order.

Column: mmc1.pdf-71-Unnamed_5; mmc1.pdf-75-Unnamed_5; mmc4.pdf-113-Unnamed_5; mmc4.pdf-117-Unnamed_5
Genes (7): CCL2, CCL20, CCL3, CCL5, CXCL10, CXCL13, CXCL16

Column: mmc1.pdf-71-transmigration_factor; mmc1.pdf-75-transmigration_factor; mmc4.pdf-113-transmigration_factor; mmc4.pdf-117-transmigration_factor
Genes (6): CCR2, CCR5, CCR6, CXCR3, CXCR5, CXCR6
